Source: Rummagene, which extracts columns of genes from supplementary tables. Genes are given as human symbols even where the study used another organism, and not in the table's order.

Genes (31): CLCN3 CNOT1 CNPPD1 CORO7 DCLK3 DRG2 FURIN GATAD2A IFT74 IREB2 MDK METTL21A NSD3 PBX1 PCCB PPM1M PTPRU RANGAP1 RERE SACK1H SEPTIN10 SF3B1 SLC35E2B SNAP91 SNRNP70 SP4 STAT6 THOC7 TMEM219 TMEM81 ZNF823
Column: main.nxml--Gene
Caption: co-localization between eQTL and GWAS signatures, with posterior probability of H4 (PPH4) ≥ 0.8 (**Table 2**)  GWAS-eQTL Co-localized LociSLC35E2REREPTPRUPBX1TMEM81PROX1-AS1ALMS1PSEPT10SF3B1FTCDNL1, AC073043.2METTL21ACNPPD1DCLK3PPM1MTHOC7PCCBCLCN3BRCAT54, RP11-53O19.1SNAP91ZNF259P1SP4FAM86B3PSDAD1P1WHSC1L1FAM83HIFT74MDKSTAT6RP11-85K15.2IREB2LOC101929479, RP11-561C5.3FURINCORO7TMEM219CNOT1DRG2ZNF823GATAD2ASNRNP70RANGAP1

Genes (31): CLCN3 CNOT1 CNPPD1 CREB1 DCLK3 DOC2A DRG2 FURIN GATAD2A IFT74 IREB2 MDK NMRAL1 NSD3 PBX1 PCCB PPM1M PTPRU RANGAP1 RBBP5 RERE SACK1H SEPTIN10 SF3B1 SLC35E2B SNAP91 SNRNP70 SP4 STAT6 THOC7 ZNF823
Column: mmc2.xlsx-Table_S8-Gene
Caption: the distributions for the number of genes whose expression was affected by each eQTL (**Table S1**)  Tables S1–S12. Additional Data

Genes (20): CLCN3 CNOT1 DCLK3 DRG2 FURIN GATAD2A IREB2 KLC1 KMT5A MDK PCCB PPM1M PTPRU RANGAP1 RERE SF3B1 SLC35E2B SNAP91 THOC7 ZNF823
Column: mmc2.xlsx-Table_S9-Co-localized_Gene_s
Caption: the distributions for the number of genes whose expression was affected by each eQTL (**Table S1**)  Tables S1–S12. Additional Data

Genes (32): CALN1 CLCN3 CNOT1 CNPPD1 DCLK3 DRG2 FANCL FURIN GATAD2A IFT74 IREB2 KMT2E KMT5A MDK NSD3 PBX1 PCCB PCDHAC2 PPM1M PTPRU RANGAP1 RERE SACK1H SEPTIN10 SF3B1 SLC35E2B SNAP91 SNRNP70 SP4 STAT6 THOC7 ZNF823
Column: mmc2.xlsx-Table_S10-Conditional_analysis_co-localized_gene_s
Caption: the distributions for the number of genes whose expression was affected by each eQTL (**Table S1**)  Tables S1–S12. Additional Data

Genes (29): BNIP3L CALN1 CLCN3 CNOT1 CNPPD1 CORO7 DCLK3 DRG2 FANCL FURIN GLYCTK HYKK IFT74 KMT2E MDK MPHOSPH9 PBX1 PCCB PTPRU RANGAP1 RERE SACK1H SEPTIN10 SF3B1 SNRNP70 SP4 STAT6 THOC7 ZNF823
Column: mmc2.xlsx-Table_S10-Non-conditional_analysis_co-localized_gene_s
Caption: the distributions for the number of genes whose expression was affected by each eQTL (**Table S1**)  Tables S1–S12. Additional Data

Paper: PMC5993513
